Paper: PMC11296137
Gene lists read by software from the paper's tables and supplementary files (Rummagene). Names were converted to human gene symbols, whatever the organism studied; row order is not kept.

Column: EPI4-9-1538.nxml-TABLE_2-Gene_symbol; EPI4-9-1538.nxml-TABLE_3-Gene_symbol
Genes (9): LGI1 MTOR KCNQ2 MEF2C SLC6A1 EEF1A2 TSC1 SYNGAP1 DEPDC5

Column: EPI4-9-1538-s002.xlsx-Table_S1-Supplementary_Table_S1_211_epilepsy-associated_genes_targeted_in_this_study
Genes (31): ARV1 ALDH7A1 CACNA2D2 ATP1A2 ARX ACTL6B ALG13 ATP6AP2 CDKL5 CACNA1A AP3B2 ABAT CACNB4 AARS1 CHD5 ANKRD11 ARHGEF9 CDK13 CACNA1G CHD2 CARS2 AP4B1 ADNP ADAM22 CACNA1D CACNA1E ARID1B AKT3 ATP1A3 ASXL3 CAD

Column: EPI4-9-1538-s002.xlsx-Table_S1-Unnamed_1
Genes (31): DOCK7 CLCN2 DENND5A CERT1 CHRNB2 COQ4 CPA6 FARS2 FGF12 CNPY3 CHRNA2 DYRK1A CHRNA7 EPM2A DYNC1H1 DHCR7 CHRNA4 FLNA DCX CYFIP2 CNTNAP2 CSTB DDX3X EEF1A2 DMXL2 CNOT3 CPLX1 CUX2 CLN3 DEPDC5 DNM1

Column: EPI4-9-1538-s002.xlsx-Table_S1-Unnamed_2
Genes (31): GLS ITPA IQSEC2 GRIN2D FOXG1 IRF2BPL ADGRG1 CILK1 GLRA1 GOT2 GABRD GABRA2 GAL GLI3 KANSL1 GABRB2 GABRA1 GRIN2B GRIN2A HNRNPU GABRB3 GNAO1 GRIN1 GABBR2 FRRS1L GLRB GABRG2 GUF1 GABRA5 HCN1 GABRB1

Column: EPI4-9-1538-s002.xlsx-Table_S1-Unnamed_3
Genes (31): MDH2 KMT2A KCNT1 MECP2 MBD5 KCNH1 NEUROD2 KCNQ2 KIF5C NDP KCNC1 KCNJ6 LGI1 MTOR KCNT2 NARS2 KCNJ11 KCNH5 NECAP1 KCNA2 KCNQ3 NDUFA1 KCNMA1 KCNB1 NEXMIF NHLRC1 MSL3 MEF2C MAGI2 KIF2A NEDD4L

Column: EPI4-9-1538-s002.xlsx-Table_S1-Unnamed_4
Genes (30): PAFAH1B1 PIK3R2 PIK3CA NTRK2 PRICKLE2 PIGP PRRT2 PHACTR1 PLCB1 POLG PRICKLE1 PIGO PIGB RBFOX1 PRIMA1 PNPO NRXN1 PURA PIGQ PCDH19 PARS2 PTEN PLPPR3 PPT1 PNKP PIGA NPRL3 NPRL2 PACS2 QRICH1

Column: EPI4-9-1538-s002.xlsx-Table_S1-Unnamed_5
Genes (31): RHOBTB2 SLC9A6 RELN SLC6A5 SLC25A12 SCN3A SLC35A2 SRPX2 SLC12A5 SLC25A22 SIK1 SCN1B SNAP25 SCN1A SLC13A5 SLC6A1 SETBP1 SZT2 SYN1 SLC2A1 SCN8A SPTAN1 SLC1A2 SYNGAP1 SMC1A SCN2A STXBP1 STX1B ST3GAL3 RNF13 SYNJ1

Column: EPI4-9-1538-s002.xlsx-Table_S1-Unnamed_6
Genes (25): WDR45 TNK2 TUBB TCF4 UBA5 ZEB2 TRAK1 UGP2 TUBB2B TARS2 UBE3A WWOX YWHAG TUBG1 UGDH TUBB2A TUBA8 TUBB3 TBC1D24 TSC2 VARS2 TSC1 TCF20 TPP1 TUBA1A

Column: EPI4-9-1538-s002.xlsx-Table_S3-Unnamed_1
Genes (19): KIF5C CACNA1D RELN PLPPR3 WDR45 HNRNPU MEF2C ASXL3 KMT2A SLC35A2 KCNC1 CHRNB2 CYFIP2 DYNC1H1 MTOR KCNT1 CAD SPTAN1 CACNB4
